Paper: PMC10313655
Gene lists read by software from the paper's tables and supplementary files (Rummagene). Names were converted to human gene symbols, whatever the organism studied; row order is not kept.

Column: 41398_2023_2532_MOESM1_ESM.docx-0-Gene
Caption: In the 79 participants with RMT data, among the mapped **1**  Supplementary Information
Genes (9): CDK5, C8orf74, CDKL1, LSS, ELOVL1, PPM1H, MRPS31, SYNC, SLC4A2

Column: 41398_2023_2532_MOESM1_ESM.docx-1-Gene
Caption: In the 79 participants with RMT data, among the mapped **1**  Supplementary Information
Genes (9): CCNA1, MBIP, NHSL1, LNX2, PDGFC, PPHLN1, SMIM17, ZCRB1, MTHFS

Column: 41398_2023_2532_MOESM1_ESM.docx-2-Gene
Caption: In the 79 participants with RMT data, among the mapped **1**  Supplementary Information
Genes (10): PRKAG3, DPEP3, GAPDH, TBC1D32, KCNV1, CEACAM16, CTCF, OR2W3, IFFO1, TRIM58

Column: 41398_2023_2532_MOESM1_ESM.docx-3-Gene
Caption: In the 79 participants with RMT data, among the mapped **1**  Supplementary Information
Genes (10): CTCF, CEACAM16, ARHGAP26, OR2W3, CETN3, TRIM58, DPEP3, IFI27, OAF, PRKAG3

Column: 41398_2023_Article_2532.pdf-12-Gene
Genes (10): TARDBP, NKPD1, KRABD3, MARK4, MARK2, PPP1R37, TRA2B, C11orf21, GEMIN7, RCOR2

Column: 41398_2023_Article_2532.pdf-14-Gene
Genes (10): TNFAIP6, AOX1, NATD1, SPTB, EGFLAM, PCK1, FHL2, NOTCH4, GNG11, FRYL
